Paper: PMC5584353
Gene lists read by software from the paper's tables and supplementary files (Rummagene). Names were converted to human gene symbols, whatever the organism studied; row order is not kept.

Column: 2713725.f4.xlsx-target_scan-Symbol_1
Genes (31): FGF18, NPR3, IL18, VCAM1, INSR, CD44, ETV7, IGF1R, AKT1, BDNF, VDR, IHH, MMP13, BMP2, PTHLH, KCNJ11, NACC1, ADIPOR2, SP7, DYM, GPR68, SOST, VEGFA, CITED2, COL10A1, GRN, IL11, TNFRSF11A, MGP, FOSL2, NOS2

Column: 2713725.f5.xls-targetscan-Symbol_1
Genes (21): ETV7, BGN, NACC1, IHH, KCNJ11, FGF18, NOX4, MAPK3, VDR, AKT1, GPR68, FOSL2, TNFRSF11A, NPR3, PTHLH, COL10A1, ADIPOR1, CD44, IL11, CITED2, INSR
